Paper: PMC12077032
Source: Rummagene, which extracts columns of genes from supplementary tables. Genes are given as human symbols even where the study used another organism, and not in the table's order.

Column: 12864_2025_11626_MOESM1_ESM.xlsx-Table_S10-Unnamed_6
Genes (20): UBE4B, VANGL2, CYSTM1, POLR3B, MATR3, RERE, CTNNA1, GOLM1, DOCK3, SCAPER, ETF1, NMNAT1, STAG1, HSPA9, UBE2D2, PCCB, SIL1, NRG2, PSD2, CTNNBIP1

Column: 12864_2025_11626_MOESM1_ESM.xlsx-Table_S11-Unnamed_5
Genes (43): OPLAH, CPSF1, HSF1, CATSPERQ, GYPB, CD84, ISL2, SLC41A2, SLC39A4, SHARPIN, DOCK3, TCF25, MAF1, ADCK5, TMEM266, SCX, MYL9, ISYNA1, HGH1, ELL, CYC1, RERE, RGS7BP, OR4A16, SPIRE2, DLGAP4, BOP1, FANCA, SCAPER, ASTN2, ACSF3, FBXL6, GPAA1, DGAT1, SLC52A2, ETFA, WDR97, EXOSC4, CAMTA1, SSBP4, MROH1, OR5D18, SLC45A1
